Paper: PMC6365569
Source: Rummagene, which extracts columns of genes from supplementary tables. Genes are given as human symbols even where the study used another organism, and not in the table's order.

Column: 41598_2018_37101_MOESM2_ESM.xlsx-Table_S1-Table_S1_Differentially_expressed_genes_in_TGF-β1_stimulated_HPMC_with_linear_fold_change_above_1_5
Caption: TGF-β1-stimulated HPMCs with a fold change above 1.5, compared to untreated HPMCs (Supplementary Table **S1**)  Supplementary Tables
Genes (1105): ABCA6, ABCA7, ABCB6, ABCC3, ABCC4, ABCE1, ABCG1, ACAA1, ACADM, ACAT2, ACO1, ACO2, ACOX3, ACP6, ACY1, ADAM19, ADAMTS1, ADAMTS3, ADAMTS5, ADARB1, ADCK2, ADCY3, ADD3, ADGRA2, ADHFE1, ADIRF, ADM, ADM2, ADRA1B, ADRA2A, AEBP1, AFP, AHSA1, AIMP1, AIP, AK4, AKAP7, AKR1C3, ALDH1A2, ALDH1A3, ALDH2, ALDH3A2, ALDH3B1, ALDH5A1, ALDH6A1, ALDH7A1, ALOX5AP, AMD1, AMMECR1, ANAPC13, ANGPTL2, ANGPTL4, ANGPTL7, ANKRD29, ANKRD37, ANLN, ANOS1, AOPEP, AOX1, AP1S3, APH1B, APIP, APOA1, AQP9, ARFGAP1, ARHGAP17, ARHGAP18, ARHGAP28, ARHGDIB, ARHGEF3, ARHGEF5, ARID3A, ARMCX1, ARNT2, ARRDC4, AS3MT, ASAH1, ASB8, ASNS, ASPM, ATG3, ATP10D, ATP13A2, ATP1B1, ATP23, ATP2B4, ATP7B, ATP8B4, ATRAID, ATXN1, AUH, AVPI1, B4GALT1, B4GALT4, BABAM2, BAZ2B, BBS2, BCAM, BCAT2, BCHE, BDKRB1, BGN, BICDL1, BID, BIN1, BIVM, BLOC1S1, BMP2K, BMP4, BMP6, BMPR2, BNC1, BNC2, BORCS7, BST1, BTBD3, BTN3A2, C10orf67, C17orf75, C1R, C1RL, C1orf115, C4BPA, C4BPB, CA11, CA12, CABLES1, CACNA1C, CACYBP, CAMK2B, CAPN6, CARD10, CASP1, CASP6, CAST, CASZ1, CATSPERE, CAV1, CAVIN2, CBFB, CBR3, CCDC51, CCL2, CCL26, CCN4, CCNA1, CCNB1, CCNB2, CCND2, CCNH, CD14, CD248, CD302, CD38, CD44, CD55, CD58, CD82, CDC20, CDC25B, CDCA5, CDK14, CDK4, CDK5R1, CDKN2B, CDKN3, CDR2L, CEACAM1, CEBPD, CEBPG, CELF2, CEMIP, CEMIP2, CENPF, CENPW, CEP55, CFD, CFH, CGN, CGNL1, CHI3L2, CHRNE, CIRBP, CITED2, CKS1B, CLDN1, CLDN11, CLDN15, CLEC2D, CLIC3, CLSTN2, CMAS, CMKLR2, CMTM8, CNIH1, CNKSR3, CNN1, CNTNAP1, COL12A1, COL15A1, COL16A1, COL1A1, COL22A1, COL4A1, COL4A2, COL4A4, COL5A1, COL6A3, COL7A1, COMMD8, COMP, COPRS, COQ2, COQ8A, CPA3, CPA4, CPB1, CPEB4, CRIM1, CRIP2, CRISPLD1, CRISPLD2, CRLF1, CRY1, CRYAB, CRYL1, CRYZL1, CSMD2, CSRNP1, CTDSPL, CTHRC1, CTNNAL1, CTSB, CTSK, CTSO, CUTA, CXCL12, CXCL14, CXCL6, CXXC5, CYB5A, CYB5D1, CYBRD1, CYGB, CYP1B1, CYP24A1, CYP26B1, CYP2J2, CYP2U1, DAB2, DACH1, DACT1, DACT2, DAPK1, DAW1, DCBLD1, DCK, DCN, DCTD, DCUN1D3, DCXR, DDIT4, DDIT4L, DDR1, DDX47, DENND2A, DEPP1, DEPTOR, DGLUCY, DHX29, DIAPH3, DIP2B, DIPK2A, DISP1, DKK1, DNAJC19, DNM1, DNM3, DOCK10, DPH5, DPYD, DPYSL3, DSC3, DTL, DTWD1, DTYMK, DUSP14, DUSP4, DVL3, DYNLL2, DYNLT3, DYSF, EBP, EBPL, EDN1, EFEMP1, EFHD1, EFNB2, EGFR, EGLN3, EGR1, EHD4, EID3, EIF4B, EIF4EBP3, ELAPOR2, EML2, EMP1, EMP3, ENAH, ENOSF1, ENPP1, ENPP2, EPB41L2, EPB41L3, EPDR1, EPHA2, EPHA4, EPHX2, EPS8, ERCC5, ERGIC1, ETFDH, ETS1, ETS2, EVA1C, EXOSC2, FAH, FAM107B, FAM216A, FAM3C, FAM89B, FANCB, FANCE, FANCL, FARP1, FAXC, FBLN1, FBLN5, FBN1, FBXL2, FBXO3, FBXO32, FBXO6, FGD3, FGD6, FGF11, FGF2, FGF7, FGF9, FHL1, FHL3, FHOD3, FJX1, FKBP4, FLNB, FLOT1, FLRT2, FLRT3, FMN2, FN1, FOLR3, FOXD1, FPR1, FRAS1, FSTL3, FYCO1, FZD1, GAD1, GADD45B, GAL3ST4, GALNT10, GALT, GARRE1, GART, GAS1, GAS7, GASK1B, GCAT, GCDH, GCH1, GCHFR, GCLM, GCNT1, GDF15, GDPD5, GFOD1, GFPT2, GFUS, GHR, GJA1, GJB2, GLI2, GLRX, GLRX5, GLT8D2, GMDS, GMNN, GMPR, GNAI1, GNPDA1, GNPTAB, GOPC, GPAM, GPC4, GPC6, GPD1L, GPR27, GPR37, GPRC5B, GRAMD2B, GRB10, GREM1, GRPEL2, GSDME, GSTA4, GSTM1, GSTM2, GSTO2, GTF2H3, GYG2, GYPC, H2AX, HACD2, HACL2, HAND1, HBQ1, HCAR1, HDDC3, HDGFL3, HDHD5, HEBP1, HES1, HEY1, HLA-E, HMCES, HMGCS1, HMGN3, HOGA1, HOXA2, HOXA4, HOXA5, HPRT1, HS3ST3A1, HSD17B6, HSD17B8, HSD3B1, HSD3B7, HSDL2, HSP90AA1, HSPA4L, HSPA8, HSPB2, HSPD1, HTR2B, HYI, HYLS1, ID2, IDH3A, IDI1, IER3, IER5, IFI44L, IFT38, IGFBP3, IGFBP5, IGFL2, IGFL3, IKBIP, IL15, IL18R1, IL1R1, IL4R, IL6, IL6ST, ILRUN, IMPA2, INHBE, INPP5D, INSIG1, IQGAP3, IRAK2, IRF7, ITGA1, ITGA11, ITGA2, ITGB5, ITLN1, ITLN2, ITM2A, ITPK1, IVD, JADE2, JPT1, KCNB1, KCND2, KCNG1, KCNK3, KCNMA1, KCTD11, KCTD16, KCTD3, KCTD8, KDELR3, KDM6A, KHDRBS3, KLHL5, KLK1, LACTB, LAMA3, LANCL1, LANCL2, LAYN, LCAT, LCP1, LDB2, LETMD1, LGALS3, LGALSL, LHFPL2, LHFPL6, LIMK2, LIMS1, LIMS2, LITAF, LMBR1L, LMNA, LOX, LOXL4, LPIN1, LRP11, LRR1, LRRC71, LRRC8A, LRRN1, LSM10, LSS, LTBP2, LTBP4, LURAP1L, LUZP1, LY96, LYN, LYPLAL1, LYST, MAD2L1, MAF, MAFB, MAL2, MAMDC2, MAN1A1, MAOA, MAOB, MAP3K5, MAP3K8, MAPK12, MAPK13, MARCKSL1, MATN2, MBNL2, MBP, MCM4, MCOLN2, MDFIC, MEIS1, MEIS2, MESP1, MFAP4, MGAT4C, MGST2, MICAL1, MID1, MIX23, MMD, MMP23B, MMUT, MOSPD1, MOSPD2, MPC1, MPPE1, MPPED2, MR1, MRAS, MRGPRF, MRPL18, MRPL23, MRPL54, MRPS24, MRPS25, MRPS27, MRPS28, MRPS6, MRTFA, MSC, MSI2, MSMO1, MST1, MST1R, MT1H, MT1M, MT1X, MTARC2, MTCP1, MTHFD2, MTHFS, MTMR4, MTUS1, MXRA5, MYC, MYL7, MYLK, MYO10, MYO18A, MYO1B, NABP1, NABP2, NACA, NANS, NAT10, NAXE, NCEH1, NDRG1, NDRG2, NDST2, NDUFA6, NEBL, NEK6, NELL1, NENF, NEU1, NEXN, NFIB, NFIL3, NFKBIA, NIPAL3, NIPSNAP3A, NIT2, NKX3-1, NLGN1, NMB, NMT2, NNT, NOAZFP, NOL8, NOVA2, NOX4, NPC1, NPPB, NPR3, NR2F1, NREP, NRG4, NRK, NRP1, NSDHL, NT5DC1, NUAK1, NUBPL, NUDT16L1, NUSAP1, OGFRL1, OLFML1, OLR1, OPN3, OSBP2, OSBPL10, OSMR, OXTR, P3H1, P4HA2, PA2G4, PACS1, PACSIN3, PAK3, PALLD, PAMR1, PAPLN, PAPSS2, PARM1, PARP1, PARP3, PARPBP, PCBD1, PCED1B, PCK2, PCLAF, PCMTD2, PCSK5, PCYOX1, PCYT2, PDCD7, PDE1A, PDE7B, PDGFC, PDGFD, PDGFRA, PDLIM3, PDP1, PDZD11, PDZK1IP1, PEX11B, PEX11G, PEX7, PFKP, PFN2, PGD, PGM2, PGM2L1, PGRMC2, PHACTR1, PHGDH, PHLDB1, PHTF2, PHYHD1, PI16, PIAS1, PIDD1, PIEZO1, PIGZ, PIK3C3, PIK3CD, PIK3R1, PKD1L2, PKD2, PLA2G4A, PLA2G4C, PLAAT1, PLAAT4, PLAT, PLAU, PLAUR, PLCB1, PLCXD1, PLD1, PLEKHA7, PLEKHF1, PLIN2, PLPP1, PLPP4, PLPP5, PLSCR4, PMM1, PMVK, PNMA1, PNMA2, PODN, POGLUT2, POGLUT3, POLD2, POLE, POLE4, POLH, POLR1F, POLR2L, PPARG, PPFIBP2, PPIA, PPM1K, PPP1R13L, PPP2R1B, PRADC1, PRC1, PRICKLE1, PRKAB2, PRKAG2, PRKCA, PRMT6, PRPS1, PRRT3, PRXL2A, PRXL2C, PSAT1, PSEN2, PSMB8, PTGDS, PTGES, PTGS1, PTGS2, PTK7, PTMS, PTPN1, PTPN13, PTPN21, PTPRF, PTRH1, PTTG1, PTX3, PUDP, PXDC1, PXYLP1, PYCR1, PYGL, QPCT, RAB11FIP1, RAB29, RAB38, RAB3IL1, RAB9A, RAC2, RAD23B, RAD51AP1, RAD51D, RAI14, RAPH1, RASGRP1, RBP1, RCN3, RDH10, RDH13, RDH14, RERG, RFK, RGS16, RGS2, RGS4, RGS5, RHOU, RHPN2, RIDA, RIGI, RNASE1, RNASEL, RND3, RNLS, ROR1, ROR2, RPLP0, RPP25, RPS7, RRAS2, RSPO1, RSPO3, RSRP1, RUSC2, RXRA, S100A4, S100PBP, SACS, SALL2, SAMD11, SAMD14, SAP30, SARM1, SASH1, SAV1, SCCPDH, SCD, SCG2, SDC4, SDHA, SDHAF4, SEC23A, SELENBP1, SEMA3B, SEMA3C, SEMA5A, SEMA6B, SERGEF, SERPINB2, SERPINB7, SERPINE1, SFRP4, SGPL1, SH2D4A, SH3GL3, SH3PXD2A, SH3RF2, SHMT1, SIPA1L2, SIRT2, SIT1, SIX4, SKI, SKP2, SLC12A8, SLC15A3, SLC16A3, SLC16A4, SLC16A5, SLC18B1, SLC1A1, SLC1A5, SLC22A3, SLC25A10, SLC25A22, SLC25A36, SLC27A1, SLC27A3, SLC2A12, SLC2A6, SLC30A2, SLC35F6, SLC35G1, SLC39A8, SLC40A1, SLC45A3, SLC49A4, SLC4A2, SLC61A1, SLC6A9, SLC7A1, SLC7A5, SLIT2, SLITRK2, SMAD3, SMAD7, SMIM3, SMPDL3A, SMPDL3B, SMURF1, SNAI2, SNAP23, SNAP25, SNAP29, SNCAIP, SNTB1, SNX10, SNX2, SOCS2, SOCS5, SOD2, SOX4, SOX9, SPANXA1, SPANXC, SPOCD1, SPOCK2, SPRR2F, SPRY1, SPSB1, SQOR, SREBF1, SRPK2, SRPX2, SSBP2, SSPN, SSX2IP, ST3GAL1, ST3GAL5, ST6GAL1, ST6GALNAC4, ST6GALNAC5, STAM, STAMBPL1, STARD13, STARD5, STC2, STEAP1, STEAP2, STEAP3, STK38L, STMN2, STMN3, STOM, STOX2, STUB1, STX11, STXBP5, SUMF2, SUN2, SUPT16H, SYNE1, SYNPO2L, SYT17, SYTL2, TACC2, TAFA3, TBC1D2, TBC1D2B, TBL1X, TCEA3, TCEAL3, TCF4, TCF7L2, TESC, TEX10, TFAP2A, TFPI, TFPI2, TGFB1I1, TGFB3, TGFBI, TGFBR1, TGFBR3, TGM2, THBS3, THRA, TIMM21, TIMP3, TINAGL1, TIPE3, TLN2, TLR1, TM4SF1, TMEM14A, TMEM14B, TMEM268, TMEM37, TMEM47, TMEM70, TMEM87B, TMEM97, TMPRSS3, TMTC4, TNC, TNFAIP3, TNFAIP6, TNFRSF11B, TNFRSF14, TNFSF10, TNFSF12, TNIK, TOB1, TOP2A, TOR3A, TP53I3, TPM1, TPM4, TRIB3, TRIM2, TRIM22, TRIM5, TRIP10, TRIP13, TRIP6, TSC22D1, TSNAX, TSPAN13, TSPAN3, TSPAN5, TSPAN7, TSPAN8, TSPYL1, TTLL12, TUB, TUBB2B, TUBB3, TUBB4B, TUBD1, TUSC1, TUT7, TXN, TXNDC5, TXNIP, TXNRD1, TYMS, TYSND1, UAP1, UAP1L1, UBE2C, UBE2J1, UBE2T, UGCG, UNG, UPK1B, UPK3B, UQCRC2, USP13, USP53, USP9X, UST, VAMP5, VASH1, VASP, VAV2, VCAM1, VEGFC, VGLL3, VIPR2, VMP1, VNN1, VPS36, VPS54, VTN, VWA8, WEE1, WNT2B, WNT4, WSB1, WT1, WTAP, WWC1, XPO6, YIPF5, YOD1, ZC3H12A, ZC3H8, ZDHHC14, ZDHHC18, ZFPM1, ZFYVE21, ZHX3, ZMYND12, ZNF106, ZNF175, ZNF277, ZNF331, ZNF395, ZNF438, ZNF467, ZNF521, ZNF561, ZNF69, ZNF703, ZYG11B

Column: 41598_2018_37101_MOESM2_ESM.xlsx-Table_S2-Unnamed_2
Caption: TGF-β1-stimulated HPMCs with a fold change above 1.5, compared to untreated HPMCs (Supplementary Table **S1**)  Supplementary Tables
Genes (69): ACY1, ADI1, ALDH1B1, AMPH, ARHGDIA, ARPC5, ATP5PD, ATP6V1A, CALB2, CAPNS1, CAPZA1, CCT2, CD209, CDK2, COL1A1, COL3A1, DMRT2, EEF1B2, ERP29, ESD, FAM50A, FKBP10, FKBP9, FNBP1L, GSTO1, GSTP1, HNRNPK, HSP90B1, HSPA9, HSPB1, HSPD1, IDH3A, KRT10, KRT18, KRT19, KRT7, KRT8, LAP3, MAP3K9, MAPK14, MYL12A, MYL6, MYL9, NCF2, NME1, NPM1, OAT, P4HB, PAH, PARK7, PCK1, PDIA3, PHGDH, PSMB3, RPSA, RRM2, SERPINB10, TNS3, TPM1, TPM2, TPM3, TPT1, UBR1, UCHL1, VIM, VPS33A, YWHAB, ZSCAN12, ZYX

Column: 41598_2018_37101_MOESM2_ESM.xlsx-Table_S3-Table_S3_Differentially_expressed_genes_in_at_least_two_datasets_of_TGF-β1_stimulated_cells
Caption: TGF-β1-stimulated HPMCs with a fold change above 1.5, compared to untreated HPMCs (Supplementary Table **S1**)  Supplementary Tables
Genes (563): ABCB6, ABCC4, ABCC6, ABCG1, ABL2, ACADSB, ACBD5, ACSS1, ACY1, ADA, ADAM19, ADARB1, ADGRG1, ADORA2B, AGR2, AHCYL1, AHR, AIMP1, AKR1C3, AKT3, ALDH3A2, ALDH3B1, ALDH5A1, ALDH6A1, ALDH7A1, ALDH9A1, ALOX5AP, ANAPC13, ANG, ANGPTL4, ANKLE2, APBA3, APMAP, AQP3, AREG, ARFGAP1, ARHGAP29, ARHGAP42, ARHGEF18, ARNT2, ARRB1, ARRDC4, ASB8, ASS1, ATM, ATP2B1, ATP6V0E2, ATXN1, AUH, AVPI1, AXIN2, AZIN2, B4GALT4, BABAM2, BATF2, BAZ1A, BCAT2, BCL6, BICD1, BIVM, BMP2K, BMP4, BNIP3, BPGM, C1R, C1RL, C1orf115, C1orf53, C5, CA11, CA12, CABLES1, CABYR, CACNA1D, CAMK2D, CAPN2, CAVIN2, CBFB, CBL, CCL2, CCN1, CCN2, CCND1, CD151, CD302, CD99L2, CDC14B, CDC42EP1, CDC42SE1, CDH1, CDH11, CDKN1A, CDKN1B, CDPF1, CDR2L, CEBPD, CEMIP2, CERCAM, CGN, CGNL1, CHI3L2, CHST11, CITED2, CLDN11, CLEC18A, CLIC1, CLN8, CMTM3, CMTM8, COL1A1, COL4A1, COL4A4, COL7A1, COQ7, COQ8A, CPA4, CRISPLD2, CRLF1, CRY1, CRYL1, CSGALNACT1, CSRP1, CST7, CTCFL, CTDSPL, CTHRC1, CTNNAL1, CTPS1, CTSO, CXCL1, CXCL16, CXCL2, CXCL3, CXXC5, CYB5A, CYB5B, CYBRD1, CYP1B1, DAPK1, DCBLD1, DCXR, DDIT4L, DEPTOR, DHRS13, DHRS3, DIP2B, DIPK1A, DKK1, DNAJC6, DNM1, DPY19L1, DPYD, DSE, DSG2, DST, DUSP6, EBPL, ECH1, EEF2K, EFEMP1, EFNB2, EID3, EIF4B, EIF4E3, EIF4EBP1, EML1, EML4, ENAH, ENPP1, EPB41L4B, EPCAM, EPHB1, EPHX2, EPS8, ESAM, ESR2, ETS2, EVA1C, EXOC3, F2RL1, FAH, FAM107B, FAM111A, FAM13A, FAM171B, FAM89B, FAM8A1, FAT3, FBLN1, FBXO32, FBXO38, FCGRT, FERMT2, FHL3, FHOD1, FLNA, FLOT1, FLRT3, FMNL2, FOCAD, FOXA2, FOXF2, FSTL3, FUT9, FXYD5, FYCO1, FZD1, FZD7, GAD1, GADD45B, GALM, GALNT2, GALT, GCFC2, GCH1, GCHFR, GCLM, GDA, GLDC, GLI2, GLIPR1, GLIS3, GLRX, GLS, GMDS, GMPR, GNAI1, GPALPP1, GPAM, GPAT3, GPC4, GPCPD1, GPRC5C, GRAMD2B, GRB10, GRB14, GRTP1, GSE1, GSTA4, GXYLT2, HACL2, HDHD5, HECA, HEY1, HHIPL2, HIP1, HMBS, HRH1, HSDL2, HSPB1, HYI, HYKK, IER2, IER3, IFI30, IFIH1, IFIT1, IFIT3, IFITM2, IFITM3, IFRD1, IFT38, IGF2BP3, IGFBP3, IKBIP, IL1R1, IL27RA, IL4R, IMPA2, INHBB, INPP4B, IRF2BP2, ITGA11, ITGA2, ITGA3, JADE2, JMJD1C, JUN, KCNB1, KCNG1, KCTD15, KCTD3, KCTD6, KDELR3, KIAA1755, KIT, KLF10, KMT5B, LAMC2, LANCL1, LARP6, LAT2, LBH, LETMD1, LGR4, LHPP, LIMK2, LIMS1, LIMS2, LLGL2, LOX, LRATD2, LRRC8C, LTBP2, LTBP4, LUZP1, LXN, LY6E, LY6G6C, LY6G6D, MAFB, MAOA, MAP2K6, MAP3K1, MAP3K5, MAST4, MBP, MCEE, MEGF9, MICALL1, MMD, MMP2, MMUT, MOB3B, MR1, MRAS, MRPL54, MTAP, MTUS1, MXRA5, MYLIP, MYLK, MYO10, MYO1B, MYO5C, NAAA, NAMPT, NANOS1, NAV1, NCALD, NCEH1, NCOA3, NEXN, NFIB, NHS, NIPAL3, NMB, NNT, NQO1, NR2F1, NR2F2, NRAS, NRP1, NSMCE4A, NT5DC1, NUAK1, NUDT16L1, ORAI2, P3H1, P4HA2, P4HA3, PAFAH1B1, PARD6B, PCDH17, PCK1, PCNX1, PDGFA, PDGFC, PDGFD, PDK4, PEA15, PER2, PGD, PGM2L1, PHGDH, PHLPP1, PHTF1, PIAS1, PID1, PITPNC1, PKDCC, PKIB, PKM, PKP2, PLA2G4A, PLAAT4, PLCXD1, PLEK2, PLEKHH2, PLIN2, PMEPA1, PMM1, PNMA1, PODXL, POLR1G, POLR2L, PPARA, PPARG, PPFIBP2, PPP1R14C, PPP1R3B, PPP1R9B, PRDX2, PRKAB2, PRKAG2, PROCR, PRXL2B, PSMB8, PTGER4, PTK2, PTTG1, PTX3, PVR, PXDC1, PXN, RAB26, RAB31, RAB40B, RAB6A, RAI14, RAP1GDS1, RAPGEF5, RASGRP1, RBM47, RCL1, RDH10, REXO2, RGS20, RIMKLA, RNASE4, RNASEL, RNF141, RNFT2, RPL5, RPLP0, RSU1, S100A11, S100P, SAMD4A, SASH1, SAV1, SCD, SECTM1, SELENBP1, SEMA3B, SEMA3C, SERPINB1, SERPINB2, SERPINE1, SH3BP4, SHC1, SHMT1, SIM2, SLC12A2, SLC16A5, SLC18B1, SLC20A1, SLC27A3, SLC29A1, SLC2A1, SLC2A12, SLC2A8, SLC35F2, SLC4A4, SLC7A1, SLC7A6, SMAD3, SMAD7, SMOX, SMURF2, SNAI1, SNAP23, SOCS5, SOD2, SOX2, SPECC1, SPHK1, SPOCK1, SPRY1, SPSB1, SPTSSA, SRGN, SRRD, SSBP2, ST8SIA4, STC1, STC2, STEAP1, STEAP2, STK32B, STMN3, STX17, STXBP5, SYNE2, TBC1D2, TBL1X, TBL1XR1, TCEA3, TCF4, TFAP2A, TFEB, TFPI, TFPI2, TGFB1I1, TGFBR3, TGM2, THRB, THSD7A, TIGAR, TMEM106B, TMEM205, TMEM37, TMEM41A, TMEM97, TMT1A, TNC, TNFAIP6, TNFRSF12A, TNFRSF14, TOB1, TOX3, TP53I3, TPD52L1, TPM1, TPM4, TRIM24, TSGA10, TSNAX, TSPAN12, TSPAN7, TSPAN8, TST, TUBB3, TUFT1, TWIST2, TXNIP, UBASH3B, UBE2C, UBE2L6, UBTD1, ULBP2, ULK1, UPK1B, USP13, UTP25, UTRN, VAMP5, VAV2, VEGFA, WDR1, WWOX, YIPF5, YOD1, ZBTB46, ZC3H12A, ZDHHC2, ZEB1, ZFP36L1, ZMYND12, ZNF331, ZNF395, ZNF585A, ZYX
